Paper: PMC6106946
Source: Rummagene, which extracts columns of genes from supplementary tables. Genes are given as human symbols even where the study used another organism, and not in the table's order.

Column: DRP2018-1284568.nxml--Unnamed_0
Caption: RECQL4 mouse model. Although the GPAA1 gene is known to be expressed in skin (**Table 3**)  GeneMANIA presented the interacting partners with SLC39A4 gene. The databases GeneCards and MalaCards and the literature were reviewed to identify the function, disorder, and tissue expression. Note. The documented information only includes the main signs, symptoms, and tissue expressionSLC39A4TSTA3SCRIBGPAA1CYC1RECQL4EXOSC4
Genes (7): CYC1 EXOSC4 GFUS GPAA1 RECQL4 SCRIB SLC39A4
